Paper: PMC10955723
Gene lists read by software from the paper's tables and supplementary files (Rummagene). Names were converted to human gene symbols, whatever the organism studied; row order is not kept.

Column: crot077764.ww1.pdf-3-S32
Genes (9): RPS25, RPS29, RPS28, RPS24, HTR1E, RPS27, FAU, RPS23, RPS26

Column: crot077764.ww1.pdf-4-S21
Genes (6): RPS16, RPS19, RPS20, RPS18, RPS17, RPS15
